Gene lists read by software from the paper's tables and supplementary files (Rummagene). Names were converted to human gene symbols, whatever the organism studied; row order is not kept.

Genes (220): GTF2H2, RLF, LYAR, GLRX, TIAM2, PTP4A3, PTPDC1, CD1C, PEBP1, CIMAP2, HAX1, NEK6, SPIB, HNRNPC, MRPS22, CD33, CA8, CCNB1, GRK3, CHI3L2, SPINK2, PRPS1, SEMA3A, ACVR2B, MAGED1, PPP1R14C, CSTA, ETV4, MT1E, ENPP1, HBG2, CERS6, NHP2, ACSL5, CD40LG, PLOD2, ELOC, POLR2J3, CMAS, EEF1E1, VGLL4, MT-ND5, TUBB6, MT-ND6, STEAP4, GINS1, LDHA, SLC4A10, PRSS2, ITGAM, BEX3, ALKBH6, UTP14A, KNSTRN, PKIA, GPI, SLC9A7, PLK1, KCNK5, IGFBP2, HBA2, LPAR6, SEC61G, EBP, HLA-DPB1, PDIA5, CYCS, ESD, RGS1, LOXL1, SLIRP, HAVCR2, PRMT9, IL1R1, MT-CYB, MT2A, BASP1, MYBL2, RPP25, ATIC, TGM5, P4HA2, MTBP, CD9, SLC27A2, LAMP3, CD93, SLC38A5, AK4, IRF8, AFAP1L2, MCTS1, PCLAF, SPTSSB, GTF2F2, PFKFB4, CEACAM21, OAF, CXCR1, KMT5C, MGST1, SF3B5, JCHAIN, MRPL52, FAM162A, CHTF8, SUCNR1, GAS6, TNFSF11, SLC25A6, MT-CO3, CYBB, ATP5MC1, ENG, MCM10, FTSJ1, GPR183, TRIP6, CD52, FHL1, NECTIN2, PES1, KLRF2, FAM234A, RXYLT1, HK2, DDX41, TESMIN, SLC35F2, NPM3, PAICS, BNIP3L, BCAT1, CHST7, THEMIS, MT-ATP8, TIMP1, CDC42EP4, SLC43A3, CCNE1, CD74, SMS, MORF4L2, B4GALNT1, TCAF2, SNX4, ARG2, PLAUR, PROSER2, ALDH5A1, EGLN3, TXNIP, CDK6, HRH2, APP, C8orf88, CLEC2D, CD3D, KATNBL1, EIF5AL1, B3GAT1, PUDP, FGL2, LDHB, IL13RA1, RASSF8, PACSIN1, RFC1, ADAM19, MYBBP1A, CPVL, CSNK2A1, PI16, RFC5, WDFY4, FCN1, ALDH2, RRM1, EMP1, TNS3, TCF4, TRABD2A, GUCY1B1, BCL11A, CEP41, ZNF395, RARS1, MEF2C, ITGA5, TNFSF10, SPACA9, HBB, FKBP3, GZMB, NEB, VCAN, PHGDH, PGRMC1, RBMX, ERO1A, CCR1, CPOX, MB, JAML, TLR3, CYTIP, ENPEP, RAB31, TNFSF9, MIX23, MS4A3, HBEGF, PHB1, DTD1, NIBAN2, THOC3, B4GALT3, MB21D2, FABP5, ASGR2
Column: elife-80320-supp4.xlsx-Supplementary_file_4-Unnamed_9
Caption: most of the differentially expressed genes were direct transcriptional targets of RUNX2 (Figure 3C, **Supplementary file 4**)  Overlap of RNA-seq and ChIP-seq data sets

Genes (119): RCHY1, MBD2, UAP1L1, RASA1, ARMC9, IL18, GYG1, TNFSF14, CD200R1, LPIN1, STOM, SMPDL3B, BST2, ITM2A, KCTD5, TMEM217, CD96, SLC49A3, RNF157, ZNF74, FIBP, GNAQ, NMT2, FYB1, CDHR1, MDFIC, SH2D1A, BLVRA, PPP1R16B, FOXO3, IL16, EEIG1, TOX, CALM3, NEO1, CD160, SMURF2, FASLG, PDE7A, LZTFL1, NCR1, SESN1, LIMA1, TC2N, NCAM1, HIP1, CABLES1, TIE1, ZNF609, KARS1, ZCCHC24, BAALC, CASK, IFNAR2, TOX2, CCND1, KLRC1, AACS, BANK1, GALT, STK17A, DZIP3, CKLF, PRKCA, MGAT3, ABCB1, TGFBR2, EOMES, ATP1B1, CDK5R1, SPRY2, PLCG2, RHOQ, SEL1L3, RHOH, CMTM3, COL23A1, SPATS2L, IL2RB, NAA16, DEGS1, ITGA1, BCO2, MMP25, SWAP70, NCK2, SLC4A4, PARP8, ELOVL6, STK17B, SNX10, TIGIT, GSR, CD81, LBH, GSTP1, LPXN, CASP9, IL17D, TMEM141, PDCD4, NFE2L3, UGP2, SURF4, GREM2, LIMS1, BAZ2B, HLA-DMB, FYN, SYNRG, MPG, SPECC1, SIK3, TLE1, GRAMD1A, SRGN, CD84, MPP1, KCTD3
Column: elife-80320-supp5.xlsx-Supplementary_file_5-Unnamed_1
Caption: of RUNX2 in NK cell tissue residency. As indicated in Figure 3E (top plots; **Supplementary file 5**)  GSEA analysis leading edge genes

Genes (209): GSTP1, SLC35E1, STK39, TRIM14, ETS1, ITGA6, TGFBR2, KLRG1, LIMS1, ACP6, SPART, CD244, NCOA1, GNGT2, PLEKHO2, STARD3NL, LPAR5, SETBP1, FAM78A, SIPA1L1, CNNM3, CDKN1B, ZNF677, RCHY1, AOAH, GLIPR1, SESN1, YPEL5, TTC39B, MXRA7, CD96, ANXA2R, FAM110A, EPC1, BLVRA, ST8SIA4, THEMIS2, TAGAP, COG2, NEO1, SMPD3, STAT4, RAB27A, SSH1, PAFAH2, ARHGEF3, PTGER4, TENT5C, CLIC3, RASA1, TRIM22, ABCB1, FOXO3, ADRB2, THBS1, PTPN4, SRGN, TNFSF14, CEBPD, MAPK13, ABCA2, LPIN1, FASLG, ARSG, ZNF101, TIGIT, PYHIN1, HERC1, PLAAT3, RORA, CHMP1B, MBD2, ADGRG3, CERK, DYNLT1, TMEM141, PDLIM1, PTCH1, TGFA, PITPNC1, GNPDA1, PIK3R1, CABLES1, EOMES, BAALC, CREB3L2, SLC2A8, CNNM4, PDE7A, LPXN, UAP1L1, TBCC, SLC6A6, TOX, ALOX5AP, ZDHHC14, TGIF1, RHOC, ELOVL6, STOM, BNC2, ARHGAP9, AAK1, WIPI1, CDHR1, MIB2, FAM117A, BST2, PLEKHF1, DUSP16, HDAC9, VAMP5, DUSP5, CCL4, JADE2, PLXND1, COLGALT2, GPR18, FBXO25, FUCA1, TOX2, SKAP1, OSBPL2, SMPDL3B, PRKCA, SPATA13, PPP1R16B, DHRS3, BCL2L11, SYS1, NMUR1, EXOSC7, ZBTB16, MTHFR, PRKCH, PELI1, ZFP36L1, BCO2, PTGDR, CCL5, SLFN13, GALNT10, ORMDL2, PDGFD, CMTM3, DGCR6L, SPRY2, HIPK2, SWAP70, ZDHHC3, IKZF3, FCER1G, FYN, MAPK1, TOGARAM2, ZHX2, KIAA0040, BCR, NPC1, TLE1, EPG5, APMAP, SLC16A6, CDK5R1, RUNX1, BANK1, RHOH, LBH, NUDT14, LZTFL1, SNAI3, ABHD4, GYG1, RHOBTB3, PLCXD2, GNG2, CCL3, AGTRAP, SLAMF7, NEDD9, PRR5L, ACAA2, SLC4A4, SLAMF6, TESK2, GFI1, TNFRSF1A, FYCO1, ERN1, LAT2, HEG1, LIMA1, PSTPIP2, P2RX7, RNF157, CST7, SEL1L3, LAX1, EYA3, PLAAT4, KIFC3, PRKCQ, MSL2, GFOD1, CD160, VOPP1, CD81, DUSP10, CFLAR
Column: elife-80320-supp5.xlsx-Supplementary_file_5-Unnamed_2
Caption: of RUNX2 in NK cell tissue residency. As indicated in Figure 3E (top plots; **Supplementary file 5**)  GSEA analysis leading edge genes

Genes (162): TIGIT, TOX, FYN, TRIB2, MDFIC, MACC1, ERAL1, BCAS4, XPO7, UBASH3A, BLVRA, HOXA10, SDHD, SETD5, FBXO34, TEC, ARSJ, DEGS1, GYG1, PPP1R16B, CASK, TBC1D31, AACS, CHD9, GZMK, DZIP3, TRMT2A, DCBLD1, ZNF821, ZNF773, BAALC, CLNK, CCDC141, SWAP70, ZMYM4, CCNL1, ABCG1, ACOXL, ZNF609, GPI, USPL1, TOX2, ANXA9, LRCH1, TNFSF4, SEL1L3, SPRY1, CDK5R1, PPP1R2, RASA1, PRKCA, SIRPG, OFD1, EML4, ICAM1, BAZ2B, ZNF74, CD81, STK17A, PDCD4, GNAQ, SFI1, LBH, VEGFB, MPG, PIK3R6, USP25, ZBTB38, SYK, SPECC1, COLQ, KLRC1, RUNX2, SYNRG, CD200R1, FOXO3, HIP1, CD40LG, IL16, RHOH, EOMES, TMEM156, ABCB1, LY9, SPAG16, CD96, TIPE1, TMEM217, IRF8, CD84, STRBP, FASLG, AMPD3, DNASE1, P2RX5, EEIG1, UBAC2, GGA1, CAPN12, KRCC1, RAB11FIP1, IL18, SPRY2, NCK2, CNR2, FAM167A, TRAF5, AIFM2, NPM2, PARP8, BST2, LPIN1, MMP25, LIMS1, SIK3, CDHR1, TLE1, AIG1, TC2N, MAP2K5, IL2RB, MMRN1, ATP1B1, TNFSF14, FYB1, LDB2, USP44, ITM2A, ADRB1, ITGA1, LYRM7, SLC49A3, HOXA5, NMT2, SKAP2, TIE1, SESN1, TMEM106B, NSUN4, GPD1L, RAP1GDS1, LZTFL1, KLRC2, SLC35E1, COA1, DGKA, NCR1, TPCN1, ERICH1, MX1, NAP1L4, CXCR6, ATP8B4, ZEB1, RHOQ, NCAM1, COL23A1, ANO9, GRAMD2B, ANKRD13A, TANC2, GRAMD1A
Column: elife-80320-supp5.xlsx-Supplementary_file_5-Unnamed_4
Caption: of RUNX2 in NK cell tissue residency. As indicated in Figure 3E (top plots; **Supplementary file 5**)  GSEA analysis leading edge genes

Genes (200): EPS8L2, TNFSF14, TENT5C, SMPD3, ARHGAP18, ABHD4, PDGFD, RASA1, KLF6, KLRG1, BCL2L11, DGKD, CSRNP1, PITPNC1, GPR68, PELI1, KIAA0040, EOMES, CDK5R1, RHOB, ADGRG3, OSBPL2, STARD3NL, NMRAL1, TOX2, TANC2, S1PR2, APMAP, DDX24, NCOA1, MAPK1, PPP1R16B, MSL2, ABHD15, FCRL6, CRYL1, RUNX1, AOAH, GFI1, ST8SIA4, UBASH3A, TOX, EPC1, HCST, CREB3L2, APBA2, SYTL3, CFLAR, ETS1, LDB2, FAM117A, TGIF1, RORA, YPEL5, COLQ, SLAMF6, MAPK13, TMIGD2, NUDT14, RHOH, SKAP1, LBH, CDHR1, ANKDD1A, ALOX5AP, SNTB2, FUCA1, BST2, CD81, STAMBPL1, BLVRA, SLC2A3, ACP5, NMUR1, TRAPPC2B, AGTRAP, SLC14A1, FAM110A, TBCC, DHRS3, LAX1, PLXDC1, RHOBTB3, CCL5, TAGAP, SSH1, FYN, ENPP5, PIGV, ZNF571, RTP4, DUSP5, PLXND1, IFIT3, NSUN4, BAALC, NR1D2, VOPP1, RAB11FIP1, ZNF821, ZFP36L1, PLIN2, SLC6A6, LPAR6, NF1, RBL2, DUSP16, FAM78A, ZDHHC14, NFKBIZ, YES1, PYHIN1, CD79B, AKAP7, FASLG, SWAP70, SLA, MACO1, ZCCHC14, PLEKHO2, ZNF677, THBS1, SYNGR1, CEBPD, GFOD1, PRDM1, DYNLT1, ERN1, PLAAT4, CCL4, RGS1, CST7, ELF1, ZNF544, ZNF331, SEL1L3, P2RX7, BCL2A1, RAB11FIP4, CCL3, ZNF669, ZBTB16, KAT6B, SLC16A6, NR4A2, IPCEF1, CD244, ZBTB38, HEG1, MAP3K6, LPIN1, SLC9A9, SLAMF7, LTBP3, CD247, GYG1, HERC1, NFIL3, SLFN12L, TMEM234, AIG1, GLIPR1, IDNK, OBSCN, FOXO3, ARHGAP35, ACP6, SPRY2, LY9, KLRB1, IKZF3, LZTFL1, H2BC5, CD96, GPR171, GRAMD2B, ADHFE1, DGCR6L, EYA3, SPRY1, METRNL, PRKCA, ABCB1, MIB2, SLC35E1, SLFN13, FGFRL1, PTPN4, PLAAT3, KIF21B, LIMS1, ARHGAP9, HDAC9, GNGT2, MAN2A2, PIK3R1, HELZ, HIPK2, SYS1, CXCR6
Column: elife-80320-supp5.xlsx-Supplementary_file_5-Unnamed_5
Caption: of RUNX2 in NK cell tissue residency. As indicated in Figure 3E (top plots; **Supplementary file 5**)  GSEA analysis leading edge genes

Genes (116): LPGAT1, CD247, PXN, PPP2R5A, QKI, GK5, ITGAX, CD47, CD72, GNLY, KLF11, ENO2, RRBP1, LYAR, OGDH, MYO1G, KIR3DL1, MTCH1, MYOM2, GAS7, FLNA, NFATC3, AK3, SNX5, RAP1GAP2, QPRT, TTC38, GRK5, MT2A, IQSEC1, ITGB7, CARS1, TBX21, SF3B2, CHD7, DSTN, IL21R, ITGA5, MYRF, GLIPR2, KIR2DS4, GIPC3, CDC42EP3, ACSL5, CLEC2D, VCL, RAMP1, TTC22, CX3CR1, LRRC8A, PLOD1, TRAF1, ELMO1, MTA2, AHNAK, BIN1, PLAC8, PRF1, TMBIM1, ARL4C, BHLHE40, SBK1, HLA-DPA1, ZAP70, MLLT11, EIF4G3, SH3BP5, PPM1L, CAPN2, HAPSTR1, CDC25B, S1PR1, B3GAT1, KIR2DL3, PLEKHG3, CEBPG, SSH2, CAST, YWHAQ, RAP2A, KDM2B, ADD3, HSH2D, IGFBP7, ITGAM, GALC, WDFY2, SERPINB6, DUSP14, HLA-DPB1, RHBDF2, FES, ARAF, ANXA2, BPNT2, CDC42SE1, HS3ST3B1, PRKD3, SLC2A1, RASA3, C1orf174, SLCO4C1, IL10RA, WRNIP1, FGL2, LRRC8C, ILKAP, ANXA6, TRAM2, TLR3, RAP2B, MADD, SERPINB9, ARRB2, GLRX, P2RY8
Column: elife-80320-supp5.xlsx-Supplementary_file_5-Unnamed_7
Caption: of RUNX2 in NK cell tissue residency. As indicated in Figure 3E (top plots; **Supplementary file 5**)  GSEA analysis leading edge genes

Genes (218): CENPK, BCKDHB, OGDH, CCR7, SBK1, WARS1, ITGA5, S100A10, KIR2DL4, PSMD1, GRAMD4, NREP, BUB1, VIM, EPHA4, PCLAF, GALC, TFDP1, SLC43A3, HADHB, MYC, LDHB, TOB1, MCM7, ZWINT, RAMP1, SMIM3, LEF1, UBXN10, VCL, PRDX1, CD74, CAPN2, ADK, CD55, ITGAM, SLC35F2, DTL, CDC25B, RNASET2, DLL1, ARL4C, MTHFD2, DDX21, TFRC, NEK6, ADD3, PXN, EMP3, ANXA2, TMEM123, SH3BGRL3, IL21R, FGFBP2, NT5DC3, MADD, SMAP2, CCT5, ATP10A, GAS7, GINS2, GRSF1, SERPINB9, LMNA, PRCP, SOX4, SVIL, ZMYND10, MEF2C, CCNB2, BZW2, NSMCE1, HLA-DRB5, AFG3L2, MCM6, NDC80, SLCO4C1, AHR, HMGA1, PLAC8, NSD2, COTL1, ARRB2, TPK1, GPR183, SEH1L, THEM4, TNFRSF18, ABLIM1, CERCAM, BACH2, DAP, BHLHE40, TMEM184B, GNLY, TSPAN2, ASH2L, HAVCR2, PLEKHG3, KDSR, RASGRP2, TPST2, CDC20, CEP41, CDCA7, TXNIP, CD52, DHCR24, TK1, ITGB7, VDAC1, MYOM2, LTA4H, BOK, TLE3, CAST, FAM117B, ANP32B, MYADM, IDH3A, S100B, ORAI1, DUSP14, PAICS, TM9SF2, AHCY, KLF11, FGL2, RRBP1, RAP1GAP2, PLK1, GPX1, CD82, SYNJ2, FKBP1A, SH3BP5, ADAM9, CDKN3, S100A4, LRATD2, BIN1, LST1, CDKN2D, IL10RA, GUCY1A1, IL7R, FH, CARS2, HLA-DRA, TTLL12, DUSP3, PLEKHB2, SMCO4, ADA, LGALS1, RASA3, ITGAX, NDRG2, GZMB, ELK3, LPGAT1, RGS10, RAB31, CORO1C, PXYLP1, CDC42EP3, ANO9, ACOT7, PIM3, TOMM40, HADH, CASS4, PAK1, RRM2, HLA-DPB1, RASSF2, CYBRD1, CX3CR1, SLC38A2, RARG, CST3, IQSEC1, UHRF1, CDK1, LDHA, ANXA5, ZYX, LRRC8C, TMBIM1, WDFY2, IRAK4, CCNB1, FURIN, TMTC4, ELMO1, FES, CBR4, HLA-DPA1, AHNAK, ARHGEF39, AGPAT5, SNRNP25, S1PR1, FCGRT, SERPINB8, RAB29, YWHAQ, TAGLN2, QKI, RIN3, RIOX2, IGFBP7, ST6GAL1, LGALS3, RARA, TRMT6, DSTN, LRRFIP1
Column: elife-80320-supp5.xlsx-Supplementary_file_5-Unnamed_8
Caption: of RUNX2 in NK cell tissue residency. As indicated in Figure 3E (top plots; **Supplementary file 5**)  GSEA analysis leading edge genes

Genes (123): S1PR1, WRNIP1, ACSL5, PTPRR, TGFBR3, QKI, MED15, EPS15L1, B3GAT1, STX3, FANCA, TNIP2, ATOSB, NUP85, ANXA6, CDC42EP3, SUMO3, TES, M6PR, CAPN2, LPGAT1, PPM1L, CEBPG, JAZF1, SDHB, SH3BP5, PDGFRB, C1orf21, HS6ST1, RIPOR2, PLEKHG3, MIEN1, EXOSC10, ASCL2, AHNAK, PLEK, TNFRSF1B, MRPL34, FOXN2, ZNF365, SCAMP4, SF3B2, GAS7, CEP78, PRNP, UBE2Q2, ANTXR2, KLF8, RABIF, MTA2, RASA3, RAP2B, SBK1, PRKCE, LRRC8A, GLRX, CLPTM1L, PLAC8, NAAA, GK5, YWHAQ, CD47, IGF2R, BATF, PPP3CC, MEGF9, FAM111A, RASSF3, PPP2R5A, CYTH1, HS3ST3B1, ISCU, SSH2, DIAPH1, TBX21, HTT, TLR3, KLF3, FLNA, SLCO4C1, PTPRB, IGFBP7, GLIPR2, ILKAP, TTC22, SGSM1, LRRC8C, C1orf174, ADAM10, ANXA2, TIAM1, MYOM2, MT2A, SPN, VCL, ATP11A, ITPRIPL1, ANXA4, SCP2, SEC23B, LYAR, DTX3L, RAMP1, AK5, WDFY2, TMBIM1, BIN1, MPDU1, CX3CR1, RAP1GAP2, MRPS6, AMMECR1, CDC25B, MCM8, DSTN, ARL4C, QPRT, PTGDS, ACP1, TUBB2A, EIF4G3, EFHD2, ADD3
Column: elife-80320-supp5.xlsx-Supplementary_file_5-Unnamed_10
Caption: of RUNX2 in NK cell tissue residency. As indicated in Figure 3E (top plots; **Supplementary file 5**)  GSEA analysis leading edge genes

Genes (205): PRC1, TP53, LRRC8C, FANCI, BUB1, MCM6, AURKB, HEXB, DERA, ATP6V1A, SPTBN1, NAAA, ASF1B, BIN1, SQLE, BIRC5, FZD6, TPX2, RABL3, IDH3A, ARHGEF39, IGFBP7, DPYSL2, SLC1A4, AHNAK, RRM2, ASRGL1, RASA3, HVCN1, RNPEP, EZH2, TIMELESS, GAS7, CAPG, DDX21, MPDU1, ANTXR2, PCLAF, ADD3, VCL, WDFY2, STMN1, ABHD12, RNF130, CHP1, SBK1, ARL4C, RBBP8, YWHAQ, TUBB, SAMHD1, NDC80, MTHFD2, ZWINT, PAICS, PLAC8, CDK1, NSD2, TMEM14C, ATP1B3, CENPM, CCNB1, SELL, TFDP1, MCUB, DTX3L, PIM3, STX17, SEH1L, SNAP29, DHCR24, ADK, PAPSS1, AFF1, CDC25B, RIPOR2, CCT5, RAMP1, ORAI1, MED15, PRNP, CDC20, IL18R1, DAP, BOK, GRSF1, FH, SFT2D2, LEF1, SH3BGRL3, GINS2, SYNJ2, AHR, GPR183, CLSPN, LMNA, JAK2, GBP1, LPGAT1, MEF2C, CORO1C, ARHGAP11A, KDSR, SSBP2, GZMB, LRRFIP1, TOB1, EMP3, FKBP1A, RASGRP2, SLCO4C1, CX3CR1, MCM7, ATOSB, BZW2, SERPINB8, PLEKHB2, VIM, TPST2, PYROXD2, SPAG5, LTB, GRAMD4, MKI67, ANXA5, LDHB, SLC17A9, RPA1, CDKN3, TMBIM1, PRDX1, NCAPG2, HADH, MACROH2A1, LDHA, UBE2C, CDCA7, PLK1, TMEM63A, KIF2C, QKI, PLEKHG3, TK1, CDKN2D, MYOM2, ANXA4, NAGK, IL12RB1, DTL, PAK1, SLC7A6, SNRNP25, MCM4, CD55, ANXA2, DOCK9, TMEM184B, CENPF, RARG, DSTN, TOMM40, PSMD1, SH3BP5, PTTG1, RAP1GAP2, TFRC, HMGB2, CDC42EP3, NQO1, GUCY1A1, ADA, TSPAN2, LAIR1, CTNNBIP1, XPOT, TPK1, AFG3L2, ADAM9, TOP2A, TM9SF2, BRCA1, CCNB2, SVIL, LGALS1, RAB31, NUSAP1, TTLL12, UBE2Q2, KIF11, S1PR1, CAPN2, S100A4, RAB29, CENPK, PLK4, FOXN2, GBP4, INTS7, TUBA1B, S100A10, ACOT7, AHCY, PRKCD, CALHM2, RAD51
Column: elife-80320-supp5.xlsx-Supplementary_file_5-Unnamed_11
Caption: of RUNX2 in NK cell tissue residency. As indicated in Figure 3E (top plots; **Supplementary file 5**)  GSEA analysis leading edge genes

Paper: PMC9259014 (part 3 of 3)
